Gene lists read by software from the paper's tables and supplementary files (Rummagene). Names were converted to human gene symbols, whatever the organism studied; row order is not kept.

Genes (9): MET, NRAS, PIK3CA, RET, ROS1, BRAF, KRAS, EGFR, ERBB2
Column: 41598_2023_48307_MOESM2_ESM.xlsx-Sheet1-Supplementary_Table_2_The_gene_lists_of_the_two_NGS_panels

Genes (1031): PRSS1, ANKRD11, CDK1, IGF1R, CYP2C8, NUTM2D, MCM3, GPS2, H3C10, RAF1, PDGFRB, CDC25A, IL10, GSK3B, TCF3, ARNT, CD80, BIVM-ERCC5, MCL1, MAP2K1, FGF18, CD74, TSHR, U2AF1, KMT2D, H3C11, RRM1, ACSL3, RAD51C, RAD52, STRADB, CD3E, TMEM45B, SREBF1, PIK3R2, DNAJB1, DCTN3, FASLG, KMT2A, NSD1, TCF7L2, CD79A, MYL12A, JAK2, FGF9, EIF2B4, ERCC2, NCOA1, ATAD2, DHCR24, COL3A1, DFFA, ABL1, PLCG2, NKX3-1, WT1, CDKN1A, KIF1B, CARD11, GUSB, PIK3C2G, VHL, KEAP1, RYR2, MLH3, ITK, MLH1, ABRAXAS1, CIITA, MELK, PIK3CA, BTG2, IL6ST, NPM1, RB1, EIF2B1, TET1, UGT1A8, TP53, TGFBR1, HNF1A, PPP6C, ZBTB2, EPHA5, SIRT4, IFNGR1, TGFB2, RUNX1, BBC3, SS18, RET, UGT1A9, FES, MAF, CHRD, STMN1, PAX7, SMAD4, INHA, PAX5, TAF1L, FANCG, MEF2C, NBN, NFE2L2, XPC, CDKN2C, CHUK, WEE1, ZNF703, KL, FAT4, ETV5, MSH2, IL7R, ACKR3, ATP2B3, BMP10, DROSHA, TRIB3, HSP90AA1, TFAP2A, LPP, FOXO3, SMAD2, PPA2, FGF3, BMPR2, HIF1A, SDHD, TRIP13, MITF, UGT1A1, NOTCH3, STK11, PMEPA1, IKZF1, PDGFB, CLIP1, GATA2, MYD88, EZR, PPM1A, CHEK2, ELAC2, APPBP2, SUZ12, CHCHD7, NOTCH4, GOPC, SOX17, INSRR, FKBP5, SFTPB, RFC4, PPM1D, PRKAR2A, PGM3, MYCL, TRRAP, CBR3, KRT19, MEN1, TBX3, FLT4, LATS2, CDH1, RECQL4, LRIG3, IRS1, TFRC, STK39, FGF7, HNRNPA2B1, POLQ, MUC16, BCORL1, BCL9L, RPS6KB2, TRIM33, SH2D1A, ELK4, SLC34A2, WIF1, PRKAA1, FGF6, PREP, TYMS, BRD3, FGF22, BARD1, ORM2, FGFR3, BRAF, PTPRS, RPS6KA4, BRCA2, SSX2, COL1A1, H3C13, PDK1, PSMD4, HSD3B1, KLC1, MED12, SMAD1, ACVR2A, FGF19, PPFIBP1, CDK6, SLC45A3, BRD4, HOXB13, H3C4, FGFR4, FGF10, MC1R, ABL2, GRB7, DICER1, H3C7, SMS, HEY1, MYOD1, EML4, ZNF331, AKR1B1, SHC1, SOX2, EPHA3, IKBKG, DDR2, IQGAP2, ARID5B, ELK1, TSC1, CCNE1, HLA-DQA1, ANLN, HPGD, MAD2L1, FGF4, SLC22A2, FYN, TRIM27, CAB39L, CDKN1C, MUTYH, CABLES1, ICOS, PLAG1, PATZ1, LATS1, PHOX2B, MAPK1, NCAPH2, SPTA1, PBX1, FGF23, MSH3, FOXM1, SMARCD1, HLA-DRB1, NFKBIE, MIA, SPINK1, CTLA4, CREB3L2, DAXX, TAP1, PIK3CD, FGF2, GATA6, DFFB, PARP1, DVL1, BRCA1, FLT1, PKP1, PIM1, MAP3K13, INSR, MDM4, BMP4, ERC1, TET2, GLI1, H3-3A, INS, ELOVL5, TCEA1, FRS2, CENPF, CDK2, CEP55, FUBP1, BUB1B, SLIT2, PLCG1, RPLP0, ERCC5, RAC1, ADRM1, TGFB1, BAX, CCND3, HLA-DRB5, RPL17-C18orf32, DNM2, NCOA4, MAGI2, CSK, GSTM1, DNAJB9, DHFR, TERT, MST1, CDC25B, SRD5A2, STRN, NCOA3, RRM2, MAP3K7, SMARCE1, STAT5B, PCM1, MALT1, PRKAB1, SDHA, FLI1, DNMT1, PTPRK, PAX3, NOTCH1, ARHGEF38, PRKAR1A, CD3D, AMER1, MIS18A, SOS1, UBC, PAK1, SDHAF2, RFC1, GATA1, BLVRA, DOT1L, MGMT, MTOR, PDCD1LG2, CTSV, FGFR2, B4GALT1, TAF1, STAT5A, CYP1B1, ROS1, ORC6, NF2, ZNF217, SMAD5, EIF3A, H3-5, MAGED2, HRAS, RALA, CYLD, IKBKB, CHEK1, CYP2D6, DIS3, WWTR1, KDM6A, RPL13A, GPR160, BAD, COL2A1, ERCC4, PRKN, CSF1R, EIF4G2, KEL, EIF4B, BCL6, ARID2, ARID1A, CUX1, NUTM1, CDK8, ETV1, SMO, DDB2, MSR1, HLA-DRA, MEF2B, TCEAL1, NTRK3, NFIB, NPPA, CYP3A4, EGFL7, SF3B1, GZMB, VTCN1, RALBP1, CD276, KIF5B, HES6, ATR, ADAMTS1, PRKCI, EWSR1, MKNK1, IDI1, FANCA, RHOA, MYO5A, XRCC2, CAB39, CASP7, MDC1, GNAQ, CDKN2B, MTHFR, KLHL6, PIK3R1, CPD, CD274, SYNE1, CD86, KIF23, MRE11, BCOR, ANTXR1, CDA, PMS2, ATOSA, PMAIP1, ANKH, RANBP2, H3C12, IRS2, SSX1, GID4, ELL2, NKX2-1, CRTC3, PRKDC, POLE, FGF20, HIP1, STEAP2, CCNB1IP1, LYN, KIF2C, SAT1, CDC6, PRKCA, HLA-DQA2, PTK6, NOTCH2, EPAS1, EIF2B5, PRKACG, KLF6, TOP2A, MDM2, MLPH, PTCH1, H2BC5, H1-2, DNMT3B, TOP1, EIF2S1, CD28, CBL, PPARG, ARID1B, TSC2, CXCR4, KRT14, FOXL2, NPPB, SOCS1, ACVR1, CDH3, EIF4A2, PRKAG2, BMPR1A, NEGR1, CUL3, NUDT1, SLC35D4, EPCAM, TSC22D1, ADGRA2, DDX5, IL2, UGT1A10, ERBB4, ABCC4, PDPK1, PRKAR2B, TMPRSS2, XIAP, JAK3, SCUBE2, SCGB3A2, SMAD6, ASXL2, TCF12, BCL2, ACSM2A, PTPRT, EED, IRF4, CILP, PBRM1, RNASEL, CALR, ERRFI1, PPP2CA, ZFHX3, GAB1, RIT1, RAD51B, BORCS8-MEF2B, CIC, SYK, CDH11, CAMTA1, SEC24D, CREB3L1, ERG, ZNF2, FAT1, PLD1, ATM, B2M, STAG2, PLK2, STRADA, CNTRL, EIF1, RUNX1T1, TP63, PREX2, ABHD2, SHQ1, PRKAG3, PNRC1, SOX9, CD68, HLA-A, CDC42, PTPN6, UBE2C, MYT1, GATA3, FOXC1, PRKAG1, SMARCB1, EXO1, ACTN1, POLR1G, TPR, WNT1, NAB2, UGDH, HLA-DPB1, MYBL2, TFEB, CD79B, NOG, KAT6A, SRP19, FANCF, TOE1, HMGA1, NOS3, AURKB, CASP8, LMAN1, KRT8, DCUN1D1, FOXP1, REL, NRAS, YAP1, ARAF, BTK, ASPSCR1, RBM10, CDC73, PRKACB, TUBA4A, GATA4, FGF14, CDKN2A, MLST8, BIRC2, TFAP2B, CHMP4C, FH, IGF1, PRKAB2, H3C6, NDC80, NAT1, ETV4, PRKAR1B, PTPRD, PDLIM5, GRB2, HSD17B14, LZTR1, CLTC, GUCY1A1, PAK5, EPHA7, PRKACA, TNFAIP8, PTPN13, SFRP1, PXN, UGT1A5, CTNNB1, SND1, NFKB1, EP300, TMEM127, RPS6, CCND2, EXT2, TENT5C, KLB, EEF2K, CD247, DNMT3A, IRF2, NQO1, H3C2, SMAD3, FZD1, MMP11, FLT3, UGT1A7, SCGB2A2, PTEN, SFRP4, NCOA2, ATF2, FUS, TNS3, FBXW7, BUB1, AKT2, COP1, TUBB3, SMARCA4, SETBP1, HERPUD1, DDIT3, RYBP, ERCC3, HOMER2, NFATC2, SLC26A2, CAMKK2, QKI, TRAF7, UGT1A4, ITGB1, UAP1, AXL, H1-0, PTTG1, EIF2S3, NRG1, SUFU, USP6, GRM3, PIK3CB, YES1, UMPS, BRIP1, GH1, IDH1, BCL2L1, DCTN1, NKX2-5, ID2, HERC3, AXIN2, GHR, UGT1A6, YWHAE, RPTOR, CDK4, AKT3, PGR, TPM3, BCL2L2-PABPN1, SOD2, NCOR2, CDKN1B, CYP2C9, HMGCS1, TFG, MSH6, SLC7A8, PIK3CG, SORD, UGT1A3, PHYH, DYNC2H1, APC, EGFR, KDM5C, NTRK1, SETD2, AXIN1, MPL, TNFRSF14, CANT1, CRLF2, BAG1, CCNB1, FLCN, ABCB1, TLR9, GSTP1, KDR, AKAP12, SDC4, MYCN, ARFRP1, CHD4, FOXO1, RERG, PTPN11, LOC102724594, LCK, PALM2AKAP2, FOXA1, FGFR1, RAB4A, TCERG1L, BNIP5, LMO1, ELOC, CNBP, LEF1, PIK3R4, JUN, CD4, SLC28A3, HLA-DPA1, PDX1, EXT1, MMP2, EIF4E, MAP4K3, PHF6, GAPDH, SLC39A6, SCAP, PDGFRA, TGFBR3, SRSF2, MST1R, NR4A3, BTG1, ESR1, STEAP4, DOK1, PDE3B, PIK3C2B, KMT2B, RSPO2, TBL1XR1, CRTC1, CACNA1D, BCAR1, FAM174A, ACTR3B, APAF1, POLD1, CENPA, CDC25C, KAT6B, RNF103, NTHL1, SALL4, KIT, XPA, PRKCB, PIK3R3, POU5F1, NUP93, TTN, RASA1, C8orf34, ELAVL1, MAPK3, EZH2, MAP2K2, NUF2, TGFBR2, HSD17B3, SOX10, PRKAA2, GOLGA5, DPYD, SSX2B, BIRC3, EBF1, MSX1, IGF2, FOXO4, RSPO3, NEO1, GNA11, CSF3R, ATP1A1, FANCL, DBI, MGA, C1orf21, SREBF2, ICOSLG, RAD51, CHD2, CCND1, MAP2K4, SNAP25, RPS6KA1, IDH2, PIK3C3, CASP9, PLEKHF2, WRN, NUTM2B, EPHB1, KIFC1, CASP3, ATRX, ACVR1B, KRAS, PIP, IRS4, KLF4, EIF3E, H3-3B, KCNJ5, BMP2, SLC19A1, YWHAH, MYC, EIF4A1, CCN6, LMNA, ALK, GGH, KRT6A, SCD, E2F3, RNF43, EIF2B2, PI4KA, PHGDH, FNBP1, SDHC, FANCE, ALDH1A3, MKI67, NF1, RAB35, FANCC, KIAA0040, KRT17, CASP10, JAK1, ID3, KMT2C, FGF17, CXXC5, RAD54L, AKT1, H3C8, PTPRB, PRSS8, RAD51D, ILK, CREB1, XRCC1, KTN1, SSX4, CBFB, PIAS1, MYL2, PPP2R1A, USP8, NPEPPS, SIX1, FANCD2, EIF2S2, UNC13B, ZNF706, CREBBP, GRHL2, LIFR, SLC38A2, CYP2C19, NFKBIA, RNF2, APH1B, SGK1, AIP, ZBTB10, ERBB3, H3C1, SPOP, FGF1, GNA13, MET, APOBEC3B, HMGA2, PDK2, H3C3, ATF1, ACTB, RELA, VAPA, SDHB, DCBLD1, RAD50, CDCA7L, RPS6KB1, ERCC1, ASXL1, TGFB3, TNFAIP3, KDM5A, BCL2L11, BCL2L2, MAX, ADCY1, PRDM1, INPP4A, FGF5, CDK12, MAP3K1, ERBB2, RICTOR, RARA, CTCF, CDC14B, MAML2, RALGDS, VEGFA, EIF1AX, NTRK2, GSR, FHIT, PRF1, PAK3, CEBPA, KCNK12, MS4A1, PDCD1, PALB2, MAP3K14, IKBKE, NCOR1, SNCAIP, HSD3B2, CCNA2, RHEB, GREM1, ITGAV, EIF4G1, ZRSR2, CD3G, RDH11, INPP4B, BCL10, WDCP, RAD21, P3R3URF-PIK3R3, STK40, PRCC, SFPQ, FGF8, INHBA, ETV6, CCDC6, MAPT, TPD52, GABRA6, GRIN2A, NONO, BIRC5, SPEN, LRP1B, CDC20, SH2B3, CTNNA1, UBE2T, EIF4G3, SRC, TC2N, AURKA, H3-4, STAT3, THEM4, GPC3, RPL17, BLM, BMP7, STAT6, FANCM, SS18L1, NDRG1, CRKL, ENOSF1, CDKN3, EIF2B3, FAS, GNAS, SLC22A1
Column: 41598_2023_48307_MOESM2_ESM.xlsx-Sheet1-Unnamed_1

Paper: PMC10876986
